Paper: PMC11790934
Gene lists read by software from the paper's tables and supplementary files (Rummagene). Names were converted to human gene symbols, whatever the organism studied; row order is not kept.

Column: 41598_2025_87596_MOESM2_ESM.pdf-3-Unnamed_2; 41598_2025_87596_MOESM2_ESM.pdf-3-Unnamed_3
Genes (8): PLXNB2 PSME3 CCL15 ACP5 C1R LRP1B KLK5 GFRA1

Column: 41598_2025_87596_MOESM2_ESM.pdf-4-Gene
Genes (28): RPS3A C3 FAM3D CCL15 MRC1 APOE PLXNB2 PRSS1 PGAM1 MMP3 ACP5 LRP1B ACY1 IFNB1 MMP9 MMP12 CXCL13 MBL2 MATK GPNMB GFRA1 CPNE1 GDF15 COL8A1 PGLYRP1 FGG IL36A DDC

Column: 41598_2025_87596_MOESM2_ESM.pdf-5-Gene
Genes (28): KLK5 S100A7 EHMT2 MIA ROBO3 CD226 TPO MAPK9 SPTAN1 CNTN1 CXCL9 PRDX5 PTN KLK7 APOL1 TNFSF14 FABP3 CXCL11 REG1A IL2RA MATN3 APOA1 PSME3 F2 RNF43 ALDOA C1R LEP
